Gene lists read by software from the paper's tables and supplementary files (Rummagene). Names were converted to human gene symbols, whatever the organism studied; row order is not kept.

Genes (9): MS4A4A OOSP2 MS4A6A MS4A3 TREM2 MS4A2 MS4A4E MS4A6E NECTIN2
Column: 13024_2023_687_MOESM2_ESM.xlsx-TS5-Unnamed_4
Caption: cohorts. VMAP used MSD, whereas the remaining seven cohorts (Knight ADRC, ADNI, DIAN, ACE, Barcelona-**1**)  Additional file 2. Table S1. Association results of CSF sTREM2 by eight cohorts. Table S2. Association results of CSF sTREM2 in Joint (with VMAP), Meta (with VMAP), and Meta (No VMAP). Table S3. Genetic regulation of the four index variants based on six GWAS analyses. Table S4. Association of sTREM2 in CSF and plasma at four loci. Table S5. Summary of association results in the European individuals (EUR) and non-European (nonEUR) individuals (P<5e-8 in EUR). Table S6. Characteristics of sample by cohorts for non-European participants. Table S7. Linkage Disequilibrium Matrix among 8 chromosome SNPs. Table S8. Interaction of rs583791 and rs6591561 for CSF sTREM2. Table S9. Interaction of rs583791 and rs6591561 for AD. Table S10. Association of chromosome 11 SNPs with AD endophenotypes and AD risk. Table S11. Colocalization analyses with AD GWAS. Table S12. Colocalization analyses with eQTLGen cis-eQTLs. Table S13. Colocalization analyses with GTEx cis-eQTLs. Table S14. Colocalization analyses with MetaBrain cis-eQTLs. Table S15. Association of two variants in the NECTIN2 locus with expression of the five genes. Table S16. Association results of rs11666329 and rs57537848 with AD and NECTIN2 cortex expression before and after conditioning on APOE. Table S17. Instrument SNPs used in two sample MR analyses. Table S18. Association of four sentinel variants with other CSF proteins. Table S19. Comparison of cohorts used by our previous (Deming et al 2019) and our current paper. Table S20. The Z-score cut-off and their corresponding raw values determined using Gaussian mixture models

Genes (98): MS4A14 TREML4 TREM2 CKM ZNF221 POLR1G PVR RTN2 ZNF284 TFEB TREML1 TGFBR2 FOSB NFYA TMEM109 PATL1 SNRPD2 OSBP GEMIN7 TRAPPC6A SYMPK FOXP4 STX3 BYSL TOMM40 ZNF225 MPEG1 ZNF226 ZNF223 PPP1R37 QPCTL DMPK ZNF285 TCN1 ZNF227 GIPR PPM1N PTGDR2 ZNF45 OARD1 MS4A2 BCAM RBMS3 CD5 LRFN2 UNC5CL ZNF180 MED20 EML2 MS4A1 ZNF235 DMWD CLPTM1 TREML2 MS4A4A ERCC1 ZNF296 USP49 ZNF224 KLC3 ZNF404 MS4A3 TREM1 BCL3 ERCC2 RELB PRPF19 OPA3 MS4A7 SIX5 BLOC1S3 ZNF155 VASP ZNF234 FBXO46 FRS3 APOBEC2 CCND3 MS4A4E ZNF222 PPP1R13L NECTIN2 ZNF233 CBLIF DTX4 MS4A6A SLC15A3 TSPO2 CEACAM19 ZNF230 IGSF23 CLASRP NKPD1 VPS37C CD6 MRPL16 MARK4 CCDC86
Column: 13024_2023_687_MOESM2_ESM.xlsx-TS12-Unnamed_9

Genes (98): CKM VPS37C ZNF227 CCDC86 DMWD FBXO46 ZNF234 SLC15A3 ZNF296 TREM1 ZNF285 TGFBR2 PRICKLE4 CEACAM19 MS4A6A ZNF221 CLPTM1 MED20 BLOC1S3 MS4A14 NFYA QPCTL DMPK TREML4 PPP1R37 ERCC2 RBMS3 APOBEC2 NECTIN2 TREM2 TREML1 MS4A1 USP49 POLR1G ZNF226 CLASRP UNC5CL CCND3 MARK4 TMEM109 MPEG1 ZNF155 DTX4 BCAM TRAPPC6A ZNF180 TOMM40 MS4A3 ZNF222 ZNF233 RTN2 ZNF404 MS4A7 BYSL TREML2 MRPL16 TFEB FOSB RELB GIPR ZNF284 MS4A2 PTGDR2 SNRPD2 FRS3 PRPF19 ZNF223 TSPO2 LRFN2 SYMPK OPA3 SIX5 ZNF225 KLC3 ZNF224 IGSF23 ZNF45 PPP1R13L BCL3 TCN1 PVR MS4A4E CD5 ZNF235 OSBP PPM1N FOXP4 PATL1 GEMIN7 VASP ERCC1 STX3 MS4A4A CD6 OARD1 NKPD1 EML2 ZNF230
Column: 13024_2023_687_MOESM2_ESM.xlsx-TS12-Unnamed_10

Genes (128): USP49 TCN1 ZNF112 MS4A14 MS4A10 IGSF23 PVR ZNF226 STX3 SLC15A3 TMEM132A MARK4 PRPF19 MS4A7 MRPL16 MS4A4E MS4A15 RELB BLOC1S3 MPEG1 CCDC86 GPR4 CLASRP ZNF180 TREM1 OR4D6 FRS3 NECTIN2 APOE CLPTM1 ZNF227 TGFBR2 RSPH6A ZNF404 MS4A6E CEACAM20 NKPD1 ZNF285 PPP1R37 TREML1 ZNF229 CBLIF POLR1G ZNF155 TREML2 MS4A1 LRFN2 APOBEC2 FOXP4 APOC1 VASP OOSP2 ZNF45 ZNF234 GADL1 ZNF224 DTX4 ERCC1 VPS37C SNRPD2 PTGDR2 BCAM KLC3 BYSL MED20 SYMPK TOMM6 ZNF235 GIPR TREM2 CD5 PPM1N ZNF296 TRAPPC6A MS4A2 EML2 ERCC2 FBXO46 ZNF284 ZNF222 MS4A4A MS4A5 TMEM109 DMPK ZNF221 PGC OPA3 CD6 FOSB MS4A6A OR10V1 CEACAM16 OSBP ZNF233 DMWD RTN2 MEIOSIN APOC2 CBLC ZNF230 MS4A18 MS4A8 ZP1 OARD1 CKM UNC5CL BCL3 MS4A3 APOC4 PRICKLE4 TSPO2 TREML4 CEACAM19 TOMM40 EXOC3L2 QPCTL SIX5 ZNF223 MS4A12 RBMS3 NFYA GEMIN7 ZNF225 TFEB PPP1R13L CCND3 PATL1 MDFI
Column: 13024_2023_687_MOESM2_ESM.xlsx-TS13-Unnamed_10

Genes (5): APOC1 NECTIN2 CLPTM1 APOE TOMM40
Column: 13024_2023_687_MOESM2_ESM.xlsx-TS15-Unnamed_2

Genes (49): SELENOS ZNF483 TOR1AIP1 DCUN1D5 MAGEA3 TBCA ATE1 S100A13 NUDT7 CTF1 CCL25 ATG7 RDH16 MTMR7 SEMA6C CRYZL1 RND1 FOXO1 LRRN1 A4GALT ARL2 SNRPF UCHL5 MOB4 VPS29 LMO4 TREM2 BCDIN3D KCTD2 CABP7 HYKK IRF6 KRT19 OTULIN CHCHD7 DIPK1C CCDC24 ZRANB1 SPC25 MAP1LC3B2 CYB561D1 WNT10B HAX1 TP53I11 HBQ1 NFIA MVK IZUMO4 SULT1E1
Column: 13024_2023_687_MOESM2_ESM.xlsx-TS18-Unnamed_3

Paper: PMC10763080
